Paper: PMC4105394
Source: Rummagene, which extracts columns of genes from supplementary tables. Genes are given as human symbols even where the study used another organism, and not in the table's order.

Column: 1756-0500-7-437.nxml--Unnamed_0
Caption: dNTPs and random hexamer primers. Taqman-based qRT-PCR assays (PrimeTime) were obtained from IDT (Table **2**)  Primers used in real-time qRT-PCR assaysAPOA1APOBCPS1CYP1A1FGAFGGGSTA1HGDHNF1AHNF4ALXRRPL13ARXRSERPINA1SLC10A1TFTTR
Genes (15): APOA1, APOB, CPS1, CYP1A1, FGA, FGG, GSTA1, HGD, HNF1A, HNF4A, RPL13A, SERPINA1, SLC10A1, TF, TTR
